Paper: PMC9202519
Source: Rummagene, which extracts columns of genes from supplementary tables. Genes are given as human symbols even where the study used another organism, and not in the table's order.

Column: DataSheet_1.docx-2-Gene_name
Caption: to be significantly higher than that of OA patients (n=17) ( Figure 1A and **Supplementary Table S1**)  Click here for additional data file
Genes (6): ACAN, IL6, MMP9, MMP1, GAPDH, MMP3
